Gene lists read by software from the paper's tables and supplementary files (Rummagene). Names were converted to human gene symbols, whatever the organism studied; row order is not kept.

Genes (17): APMAP, COQ6, COX4I1, DHRS7B, F2, HSD17B12, HSPE1, LDB3, MYOM1, MYOZ2, PFN1, PRKAR1A, PSMD2, RAP1A, RSU1, SUCLA2, TMX1
Column: 41598_2025_Article_87995.nxml-Table_1-Gene_Name

Genes (16): AK1, CCT8, COL1A1, GNAI2, MYH14, PSMA5, RFFL, RPL12, RPS3, RTN4, SERPINA1, SGCD, SYNPO2, TPM3, TRIM72, XRCC6
Column: 41598_2025_Article_87995.nxml-Table_2-Gene_name

Genes (8): ATP1A1, EIF4G1, HPX, MYOM2, MYOZ2, RAP1A, TMEM143, XPO1
Column: 41598_2025_Article_87995.nxml-Table_3-Gene_name

Genes (15): CALR, CBR1, CCT8, COL14A1, HES4, HIBADH, LDB3, NDUFA8, NDUFS6, NEB, PRDX1, PRDX2, RFFL, RPL12, XRCC6
Column: 41598_2025_Article_87995.nxml-Table_4-Gene_name

Genes (8): AK1, ATP5PB, BLVRB, COL18A1, EIF4G1, IMMT, TRIM72, XPO1
Column: 41598_2025_Article_87995.nxml-Table_5-Gene_name

Genes (17): CALR, CAP1, COL14A1, COL4A2, ETFDH, GPI, HSPB8, LMOD3, PCYOX1, PDHX, PFN1, PPIB, PSMA7, PSMD2, SUCLA2, THBS1, TMEM43
Column: 41598_2025_Article_87995.nxml-Table_6-Gene_name

Genes (96): ACADM, ACADVL, ACO2, AGL, ATP5F1A, ATP5F1B, ATP5ME, ATP5MF, ATP5PB, ATP5PD, ATP5PF, ATP5PO, COQ9, COX4I1, COX5A, COX5B, COX6B1, COX6C, COX7A1, COX7C, COXFA4, CS, CYC1, DLD, DLST, EPM2A, ETFB, FH, GBE1, GPD1, GPD2, GYG1, GYS1, IDH2, IDH3A, IDH3B, MDH2, MT-CO2, MT-ND1, MT-ND5, NDUFA11, NDUFA12, NDUFA13, NDUFA2, NDUFA5, NDUFA7, NDUFA8, NDUFA9, NDUFB10, NDUFB11, NDUFB2, NDUFB3, NDUFB4, NDUFB5, NDUFB6, NDUFB7, NDUFB8, NDUFB9, NDUFC2, NDUFS1, NDUFS2, NDUFS3, NDUFS4, NDUFS5, NDUFS6, NDUFS7, NDUFS8, NDUFV1, NDUFV2, NIPSNAP2, NNT, OGDH, PDHA1, PDHB, PFKM, PHKA1, PHKB, PHKG1, PPP1CB, PPP1R3A, PYGM, SDHA, SDHB, SLC25A12, SLC37A4, SOD2, STBD1, SUCLA2, SUCLG1, UGP2, UQCRB, UQCRC1, UQCRC2, UQCRFS1, UQCRH, UQCRQ
Column: 41598_2025_87995_MOESM3_ESM.xlsx-ST-4A-Biological_Process_-_Energy_derivation_by_oxidation_of_organic_compounds

Genes (88): ACADM, ACADVL, ACO2, AGL, ATP5F1A, ATP5F1B, ATP5ME, ATP5MF, ATP5PB, ATP5PD, ATP5PO, COQ10A, COQ9, COX4I1, COX5A, COX5B, COX6B1, COX7C, COXFA4, CS, CYC1, CYCS, DLD, DLST, DMD, EPM2A, ETFB, GBE1, GPD1, GPD2, GYG1, GYS1, IDH2, IDH3A, LYRM7, MDH2, MT-CO2, NDUFA13, NDUFA5, NDUFA7, NDUFA8, NDUFA9, NDUFB10, NDUFB2, NDUFB3, NDUFB4, NDUFB5, NDUFB7, NDUFB8, NDUFB9, NDUFC2, NDUFS1, NDUFS2, NDUFS3, NDUFS4, NDUFS5, NDUFS6, NDUFS7, NDUFV1, NDUFV2, NIPSNAP2, NNT, OGDH, PDHA1, PDHB, PFKM, PHKA1, PHKG1, PPP1CA, PPP1CB, PPP1R3A, PYGM, SDHA, SDHB, SDHC, SLC25A12, SNCA, SOD2, STBD1, SUCLA2, SUCLG1, UGP2, UQCRB, UQCRC1, UQCRC2, UQCRFS1, UQCRH, UQCRQ
Column: 41598_2025_87995_MOESM3_ESM.xlsx-ST-4A-Unnamed_2

Genes (88): ACADM, ACADVL, ACO2, AGL, ATP5F1A, ATP5F1B, ATP5ME, ATP5MF, ATP5PB, ATP5PD, ATP5PF, ATP5PO, COQ9, COX4I1, COX5A, COX5B, COX6B1, COX7C, COXFA4, CS, CYC1, DLD, DLST, ETFB, FH, GBE1, GPD1, GPD2, GYG1, GYS1, IDH2, IDH3A, IDH3B, KGD4, MDH2, MT-ATP6, MT-CO2, NDUFA11, NDUFA12, NDUFA13, NDUFA2, NDUFA5, NDUFA8, NDUFA9, NDUFB10, NDUFB2, NDUFB3, NDUFB4, NDUFB5, NDUFB6, NDUFB7, NDUFB9, NDUFS1, NDUFS2, NDUFS3, NDUFS4, NDUFS5, NDUFS6, NDUFS7, NDUFS8, NDUFV1, NDUFV2, NIPSNAP2, NNT, OGDH, PDHA1, PDHB, PFKM, PHKA1, PHKB, PHKG1, PPP1CB, PYGM, SDHA, SDHB, SLC25A12, SNCA, SOD2, STBD1, SUCLA2, SUCLG1, UGP2, UQCRB, UQCRC1, UQCRC2, UQCRFS1, UQCRH, UQCRQ
Column: 41598_2025_87995_MOESM3_ESM.xlsx-ST-4A-Unnamed_4

Genes (115): ACADM, ACADVL, ACAT1, ACO2, ADH1B, AGL, AKR1B1, ALDH2, ALDOA, ATP5F1A, ATP5F1B, ATP5ME, ATP5MF, ATP5PB, ATP5PD, ATP5PF, ATP5PO, COQ9, COX4I1, COX5A, COX5B, COX6B1, COX6C, COX7A1, COX7C, COXFA4, CS, CYB5A, CYC1, DLD, DLST, ENO1, ENO3, EPM2A, ETFB, FH, GAPDH, GBE1, GPD1, GPD2, GPI, GYG1, GYS1, HK1, IDH2, IDH3A, IDH3B, LDHA, MAOB, MDH2, MT-CO2, MT-ND1, MT-ND5, NDUFA11, NDUFA12, NDUFA13, NDUFA2, NDUFA5, NDUFA7, NDUFA8, NDUFA9, NDUFB10, NDUFB11, NDUFB2, NDUFB3, NDUFB4, NDUFB5, NDUFB6, NDUFB7, NDUFB8, NDUFB9, NDUFC2, NDUFS1, NDUFS2, NDUFS3, NDUFS4, NDUFS5, NDUFS6, NDUFS7, NDUFS8, NDUFV1, NDUFV2, NIPSNAP2, NNT, OGDH, PDHA1, PDHB, PFKM, PGAM2, PGK1, PGM1, PHKA1, PHKB, PHKG1, PPP1CB, PPP1R3A, PYGM, QDPR, SDHA, SDHB, SLC25A12, SLC25A4, SLC37A4, SOD2, STBD1, SUCLA2, SUCLG1, TPI1, UGP2, UQCRB, UQCRC1, UQCRC2, UQCRFS1, UQCRH, UQCRQ
Column: 41598_2025_87995_MOESM3_ESM.xlsx-ST-4B-Biological_Process_-_Generation_of_precursor_metabolites_and_energy

Genes (106): ACADM, ACADVL, ACAT1, ACO2, ADH1B, AGL, AKR1B1, ALDH2, ALDOA, ATP5F1A, ATP5F1B, ATP5ME, ATP5MF, ATP5PB, ATP5PD, ATP5PO, COQ10A, COQ9, COX4I1, COX5A, COX5B, COX6B1, COX7C, COXFA4, CS, CYB5A, CYC1, CYCS, DLD, DLST, DMD, ENO1, ENO3, EPM2A, ETFB, GAPDH, GBE1, GPD1, GPD2, GPI, GYG1, GYS1, HK1, IDH2, IDH3A, LDHA, LYRM7, MAOB, MDH2, MT-CO2, NDUFA13, NDUFA5, NDUFA7, NDUFA8, NDUFA9, NDUFB10, NDUFB2, NDUFB3, NDUFB4, NDUFB5, NDUFB7, NDUFB8, NDUFB9, NDUFC2, NDUFS1, NDUFS2, NDUFS3, NDUFS4, NDUFS5, NDUFS6, NDUFS7, NDUFV1, NDUFV2, NIPSNAP2, NNT, OGDH, PDHA1, PDHB, PFKM, PGAM2, PGK1, PGM1, PHKA1, PHKG1, PPP1CA, PPP1CB, PPP1R3A, PYGM, SDHA, SDHB, SDHC, SLC25A12, SLC25A4, SNCA, SOD2, STBD1, SUCLA2, SUCLG1, TPI1, UGP2, UQCRB, UQCRC1, UQCRC2, UQCRFS1, UQCRH, UQCRQ
Column: 41598_2025_87995_MOESM3_ESM.xlsx-ST-4B-Unnamed_2

Genes (108): ACADM, ACADVL, ACAT1, ACO2, ADH1B, AGL, ALDH2, ALDOA, ATP5F1A, ATP5F1B, ATP5ME, ATP5MF, ATP5PB, ATP5PD, ATP5PF, ATP5PO, COQ9, COX4I1, COX5A, COX5B, COX6B1, COX7C, COXFA4, CS, CYC1, DLD, DLST, ENO1, ENO3, ETFB, FH, GAPDH, GBE1, GPD1, GPD2, GPI, GYG1, GYS1, HK1, IDH2, IDH3A, IDH3B, KGD4, LDHA, MAOB, MDH2, ME2, MT-ATP6, MT-CO2, NDUFA11, NDUFA12, NDUFA13, NDUFA2, NDUFA5, NDUFA8, NDUFA9, NDUFB10, NDUFB2, NDUFB3, NDUFB4, NDUFB5, NDUFB6, NDUFB7, NDUFB9, NDUFS1, NDUFS2, NDUFS3, NDUFS4, NDUFS5, NDUFS6, NDUFS7, NDUFS8, NDUFV1, NDUFV2, NIPSNAP2, NNT, OGDH, PDHA1, PDHB, PFKL, PFKM, PGAM2, PGD, PGK1, PGM1, PHKA1, PHKB, PHKG1, PPP1CB, PYGM, QDPR, SDHA, SDHB, SLC25A12, SLC25A4, SNCA, SOD2, STBD1, SUCLA2, SUCLG1, TPI1, UGP2, UQCRB, UQCRC1, UQCRC2, UQCRFS1, UQCRH, UQCRQ
Column: 41598_2025_87995_MOESM3_ESM.xlsx-ST-4B-Unnamed_4

Genes (79): ACO2, ATP5F1A, ATP5F1B, ATP5ME, ATP5MF, ATP5PB, ATP5PD, ATP5PF, ATP5PO, COQ9, COX4I1, COX5A, COX5B, COX6B1, COX6C, COX7A1, COX7C, COXFA4, CS, CYC1, DLD, DLST, ETFB, FH, GPD1, GPD2, IDH2, IDH3A, IDH3B, MDH2, MT-CO2, MT-ND1, MT-ND5, NDUFA11, NDUFA12, NDUFA13, NDUFA2, NDUFA5, NDUFA7, NDUFA8, NDUFA9, NDUFB10, NDUFB11, NDUFB2, NDUFB3, NDUFB4, NDUFB5, NDUFB6, NDUFB7, NDUFB8, NDUFB9, NDUFC2, NDUFS1, NDUFS2, NDUFS3, NDUFS4, NDUFS5, NDUFS6, NDUFS7, NDUFS8, NDUFV1, NDUFV2, NIPSNAP2, NNT, OGDH, PDHA1, PDHB, SDHA, SDHB, SLC25A12, SOD2, SUCLA2, SUCLG1, UQCRB, UQCRC1, UQCRC2, UQCRFS1, UQCRH, UQCRQ
Column: 41598_2025_87995_MOESM3_ESM.xlsx-ST-4C-Biological_Process_-_Cellular_respiration

Genes (72): ACO2, ATP5F1A, ATP5F1B, ATP5ME, ATP5MF, ATP5PB, ATP5PD, ATP5PO, COQ10A, COQ9, COX4I1, COX5A, COX5B, COX6B1, COX7C, COXFA4, CS, CYC1, CYCS, DLD, DLST, DMD, ETFB, GPD1, GPD2, IDH2, IDH3A, LYRM7, MDH2, MT-CO2, NDUFA13, NDUFA5, NDUFA7, NDUFA8, NDUFA9, NDUFB10, NDUFB2, NDUFB3, NDUFB4, NDUFB5, NDUFB7, NDUFB8, NDUFB9, NDUFC2, NDUFS1, NDUFS2, NDUFS3, NDUFS4, NDUFS5, NDUFS6, NDUFS7, NDUFV1, NDUFV2, NIPSNAP2, NNT, OGDH, PDHA1, PDHB, SDHA, SDHB, SDHC, SLC25A12, SNCA, SOD2, SUCLA2, SUCLG1, UQCRB, UQCRC1, UQCRC2, UQCRFS1, UQCRH, UQCRQ
Column: 41598_2025_87995_MOESM3_ESM.xlsx-ST-4C-Unnamed_2

Genes (74): ACO2, ATP5F1A, ATP5F1B, ATP5ME, ATP5MF, ATP5PB, ATP5PD, ATP5PF, ATP5PO, COQ9, COX4I1, COX5A, COX5B, COX6B1, COX7C, COXFA4, CS, CYC1, DLD, DLST, ETFB, FH, GPD1, GPD2, IDH2, IDH3A, IDH3B, KGD4, MDH2, MT-ATP6, MT-CO2, NDUFA11, NDUFA12, NDUFA13, NDUFA2, NDUFA5, NDUFA8, NDUFA9, NDUFB10, NDUFB2, NDUFB3, NDUFB4, NDUFB5, NDUFB6, NDUFB7, NDUFB9, NDUFS1, NDUFS2, NDUFS3, NDUFS4, NDUFS5, NDUFS6, NDUFS7, NDUFS8, NDUFV1, NDUFV2, NIPSNAP2, NNT, OGDH, PDHA1, PDHB, SDHA, SDHB, SLC25A12, SNCA, SOD2, SUCLA2, SUCLG1, UQCRB, UQCRC1, UQCRC2, UQCRFS1, UQCRH, UQCRQ
Column: 41598_2025_87995_MOESM3_ESM.xlsx-ST-4C-Unnamed_4

Genes (156): ACTBL2, ACTN2, ACTN3, ACTR2, AHNAK, ANK1, ANK3, ANKRD2, APOE, ARPC2, BGN, CAPN3, CLTC, COL12A1, COL14A1, COL15A1, COL18A1, COL1A1, COL4A1, COL4A2, COL6A1, COL6A2, COL6A3, COPA, CRYAB, CSRP3, DAG1, DCN, DES, DMD, EIF3A, FBN1, FGA, FGB, FGG, H1-0, H1-10, H1-4, H1-5, H2AC20, H2AC21, H2AZ2, H2BC21, H3-3B, H3-7, H4C6, HP1BP3, HSPB2, HSPB6, HSPG2, KRT10, LAMA2, LAMA4, LAMA5, LAMB1, LAMB2, LAMC1, LMNB1, LMNB2, LUM, MACROH2A1, MAP4, MBP, MSN, MYBPC1, MYBPC2, MYBPH, MYH11, MYH8, MYL1, MYL11, MYL2, MYL3, MYL6, MYL6B, MYOM2, MYOT, NDUFA7, NEFL, NID1, NID2, OBSCN, PRELP, PSMD11, RPL10, RPL10A, RPL11, RPL12, RPL13, RPL14, RPL15, RPL17, RPL18, RPL21, RPL22, RPL23, RPL23A, RPL24, RPL27A, RPL29, RPL3, RPL30, RPL31, RPL32, RPL3L, RPL4, RPL6, RPL7, RPL7A, RPL8, RPL9, RPLP0, RPLP1, RPLP2, RPS11, RPS12, RPS14, RPS15A, RPS16, RPS18, RPS2, RPS20, RPS21, RPS25, RPS27A, RPS27L, RPS3, RPS3A, RPS4X, RPS5, RPS7, RPS8, RPS9, RPSA, SNTA1, SNTB1, SPTA1, SPTAN1, SPTBN1, SYNM, TCAP, TGFBI, TLN1, TLN2, TPM1, TPM4, TPR, TTN, TUBA1C, TUBA8, TUBB2A, TUBB4B, TUBB6, VCL, VIM, VTN
Column: 41598_2025_87995_MOESM6_ESM.xlsx-ST-6A-Molecular_Function_-_Structural_molecule_activity

Genes (147): ACTBL2, ACTN2, ACTN3, ACTR2, AHNAK, ANK1, ANKRD2, ARPC2, BGN, CAPN3, CLTC, COL12A1, COL14A1, COL15A1, COL18A1, COL1A1, COL1A2, COL4A2, COL6A1, COL6A2, COL6A3, COPA, CRYAB, CSRP3, DAG1, DAP3, DCN, DES, DMD, EIF3A, EMILIN1, FBLN1, FBN1, FGA, FGB, FGG, H1-0, H1-10, H1-2, H1-4, H1-5, H2AC20, H2AZ2, H2BC18, H2BC21, H3-3B, H3-7, H4C6, HP1BP3, HSPB2, HSPB6, HSPG2, JPH1, KRT10, LAMA2, LAMA4, LAMA5, LAMB1, LAMB2, LAMC1, LMNB1, LMNB2, LUM, MACROH2A1, MAP4, MBP, MSN, MYBPC1, MYBPC2, MYH11, MYH8, MYL1, MYL11, MYL2, MYL3, MYL6, MYL6B, MYOM2, MYOT, NDUFA7, NEFL, NID1, NID2, OBSCN, PRELP, PSMD11, PSMD13, RPL10A, RPL11, RPL12, RPL13, RPL14, RPL15, RPL17, RPL18, RPL18A, RPL22, RPL23, RPL24, RPL27, RPL27A, RPL29, RPL32, RPL35, RPL3L, RPL4, RPL6, RPL7, RPL7A, RPL8, RPL9, RPLP0, RPLP2, RPS11, RPS12, RPS13, RPS15A, RPS18, RPS19, RPS25, RPS27A, RPS27L, RPS3A, RPS4X, RPS8, RPS9, RPSA, SNTB1, SPTA1, SPTAN1, SPTBN1, SYNM, TCAP, TGFBI, THBS1, TLN1, TLN2, TPM1, TPM4, TTN, TUBA1C, TUBA8, TUBB4B, TUBB6, VCL, VIM, VTN
Column: 41598_2025_87995_MOESM6_ESM.xlsx-ST-6A-Unnamed_2

Genes (140): ACTBL2, ACTN2, ACTN3, ACTR2, AHNAK, ANK1, ANKRD2, APOE, ARPC2, BGN, CAPN3, CLTC, COL12A1, COL14A1, COL15A1, COL18A1, COL1A1, COL4A1, COL4A2, COL6A1, COL6A2, COL6A3, CRYAB, CSRP3, DCN, DES, DMD, EIF3A, EMILIN1, FBLN1, FBN1, FGA, FGB, FGG, H1-0, H1-10, H1-2, H1-4, H1-5, H2AC20, H2AZ2, H2BC18, H2BC21, H3-3B, H3-7, H4C6, HSPB2, HSPB6, HSPG2, JPH1, KRT10, LAMA2, LAMA4, LAMB1, LAMB2, LAMC1, LMNB1, LMNB2, LUM, MACROH2A1, MAP4, MBP, MSN, MYBPC2, MYH11, MYH8, MYL1, MYL11, MYL2, MYL3, MYL6, MYL6B, MYOM2, MYOT, NID1, NID2, OBSCN, PANX1, PRELP, PSMD11, RPL11, RPL12, RPL13, RPL15, RPL18, RPL18A, RPL21, RPL22, RPL23, RPL23A, RPL24, RPL27, RPL27A, RPL29, RPL3, RPL3L, RPL7, RPL7A, RPL9, RPLP0, RPLP1, RPLP2, RPS12, RPS13, RPS14, RPS15A, RPS16, RPS18, RPS2, RPS25, RPS27A, RPS27L, RPS3, RPS3A, RPS4X, RPS5, RPS8, RPS9, RPSA, SNTA1, SNTB1, SPTA1, SPTAN1, SPTBN1, SYNM, TCAP, TGFBI, THBS1, TLN1, TLN2, TPM1, TTN, TUBA1C, TUBA8, TUBB2A, TUBB4B, TUBB6, VCL, VIM, VTN
Column: 41598_2025_87995_MOESM6_ESM.xlsx-ST-6A-Unnamed_4

Genes (151): ABLIM2, ACTN2, ACTN3, ACTN4, ACTR2, ALDOA, ANK1, ANK3, ANXA2, ANXA6, APOE, ARPC2, BIN1, CALM3, CAMK2B, CAMK2D, CAP1, CAP2, CAPN2, CAPN3, CAPZA1, CAPZA2, CAPZB, CCT5, CDK5R1, CFL1, CFL2, CLU, COBL, CORO6, CRK, CRYAB, CSRP3, CTNNAL1, CYFIP1, DAG1, DCTN1, DDX3X, DES, DMD, DNM1L, DNM2, DPYSL2, DPYSL3, DUSP3, FABP3, FERMT2, FHL3, FHOD1, FLII, FLNA, GAPDH, GSN, HNRNPU, HSP90AA1, HSP90AB1, HSPA2, HSPB7, IQGAP1, KIFC3, LASP1, LMO7, LMOD2, LMOD3, MAP4, MAPRE2, MSN, MYBPC1, MYBPC2, MYH1, MYH11, MYH13, MYH14, MYH2, MYH3, MYH4, MYH6, MYH7, MYH7B, MYH8, MYH9, MYL12B, MYL2, MYL3, MYL4, MYLK2, MYO18A, MYO1C, MYOM2, MYOM3, MYOT, MYOZ1, MYOZ2, MYOZ3, MYPN, NRAP, OBSCN, OPA1, PACSIN3, PDLIM1, PDLIM3, PFN1, PFN2, PPP2CB, RAB10, RAB11B, RHOA, RPS3, S100A4, S100A8, S100A9, SHROOM2, SLC4A1, SMTNL1, SMTNL2, SNTA1, SNTB1, SPTA1, SPTAN1, SPTBN1, STIM1, SUN2, SYNM, SYNPO, SYNPO2, SYNPO2L, TAGLN, TCAP, TLN1, TLN2, TMOD1, TMOD4, TNNC1, TNNC2, TNNI1, TNNI2, TNNT1, TNNT3, TNS1, TPM1, TPM3, TPM4, TPR, TTN, VAPA, VAPB, VCL, WDR1, XIRP1, XIRP2, YWHAH
Column: 41598_2025_87995_MOESM6_ESM.xlsx-ST-6B-Molecular_Function_-_Cytoskeletal_protein_binding

Genes (128): ACTN2, ACTN3, ACTN4, ACTR2, ALDOA, ANK1, ANXA2, ANXA6, ARPC2, BIN1, CALM3, CAMK2B, CAP1, CAP2, CAPN2, CAPN3, CAPZA1, CAPZB, CFL1, CFL2, CHP1, COBL, CRYAB, CSRP3, CYFIP1, DAG1, DCTN1, DES, DMD, DNM1L, DPYSL2, DPYSL3, DUSP3, FABP3, FHL3, FHOD1, FLNA, GAPDH, GC, GSN, HNRNPU, HSP90AA1, HSP90AB1, HSPA2, HSPB7, IQGAP1, LMOD1, LMOD2, LMOD3, MAP4, MSN, MYBPC1, MYBPC2, MYH1, MYH11, MYH14, MYH15, MYH2, MYH3, MYH4, MYH7, MYH7B, MYH8, MYH9, MYL12B, MYL2, MYL3, MYL4, MYLK2, MYO18A, MYO1C, MYOM2, MYOM3, MYOT, MYOZ1, MYOZ2, MYOZ3, MYPN, NRAP, OBSCN, PACSIN3, PARVB, PDLIM1, PDLIM3, PFN1, PLS3, RAB10, RAB11B, RHOA, RP1, RTCB, S100A4, S100A8, SLC4A1, SMTNL1, SNCA, SNTB1, SPTA1, SPTAN1, SPTBN1, STIM1, SUN2, SYNM, SYNPO, SYNPO2, SYNPO2L, TAGLN, TCAP, TLN1, TLN2, TMOD1, TMOD4, TNNC1, TNNC2, TNNI1, TNNI2, TNNT1, TNNT3, TPM1, TPM3, TPM4, TPPP3, TRIM54, TTN, VAPB, VCL, WDR1, XIRP1
Column: 41598_2025_87995_MOESM6_ESM.xlsx-ST-6B-Unnamed_2

Genes (135): ABLIM2, ACTN2, ACTN3, ACTN4, ACTR2, ALDOA, ANK1, ANKRD1, ANXA2, ANXA6, APOE, ARPC2, BIN1, CALM3, CAMK2B, CAMK2D, CAP1, CAP2, CAPN2, CAPN3, CAPZA2, CAPZB, CCT5, CFL1, CFL2, CLU, CNN1, CORO6, CRK, CRYAB, CSRP3, DCTN1, DDX3X, DES, DMD, DNM1L, DPYSL2, DPYSL3, FABP3, FERMT2, FHL3, FHOD1, FLII, FLNA, GAPDH, GSN, HNRNPU, HSP90AA1, HSP90AB1, HSPA2, HSPB7, IQGAP1, LASP1, LIMCH1, LMO7, LMOD2, LMOD3, MAP4, MAPRE1, MAPRE2, MSN, MYBPC2, MYH1, MYH10, MYH11, MYH13, MYH14, MYH2, MYH3, MYH4, MYH7, MYH7B, MYH8, MYH9, MYL12B, MYL2, MYL3, MYL4, MYLK2, MYO18A, MYO1C, MYOM2, MYOM3, MYOT, MYOZ1, MYOZ2, MYOZ3, MYPN, NRAP, OBSCN, OPA1, PACSIN3, PANX1, PARVB, PDLIM1, PDLIM3, PFN1, RAB10, RALA, RHOA, RPS3, S100A8, SLC4A1, SMTNL2, SNCA, SNTA1, SNTB1, SPTA1, SPTAN1, SPTBN1, SYNM, SYNPO, SYNPO2, SYNPO2L, TAGLN, TCAP, TLN1, TLN2, TMOD1, TMOD4, TNNC1, TNNC2, TNNI1, TNNI2, TNNT1, TNNT3, TPM1, TPM3, TPPP3, TTN, VAPB, VCL, WDR1, XIRP1, XIRP2
Column: 41598_2025_87995_MOESM6_ESM.xlsx-ST-6B-Unnamed_4

Genes (194): AARS1, ACAA2, ACTN4, AHNAK, ALDH6A1, ALDOA, ALYREF, ANXA11, ANXA2, ANXA7, API5, APOBEC2, ATP5F1A, C1QBP, C4BPA, CAVIN1, CCT3, CCT4, CCT5, CCT6A, CIRBP, CISD2, CKAP4, CLTC, COL14A1, CS, CYFIP1, DARS1, DCN, DDX39B, DDX3X, DHX9, EEF1A1, EEF2, EIF1, EIF2S1, EIF2S3, EIF3A, EIF4A1, EIF4G1, EIF5, EIF5AL1, ENO1, ESF1, FARSA, FARSB, FKBP3, FLNA, G3BP1, GANAB, GDI2, GOT2, H1-0, H1-10, H1-4, H1-5, H4C6, HADHB, HMGB1, HNRNPA1, HNRNPA3, HNRNPAB, HNRNPC, HNRNPD, HNRNPDL, HNRNPH1, HNRNPK, HNRNPM, HNRNPR, HNRNPU, HSD17B10, HSP90AA1, HSP90AB1, HSPA8, HSPB1, HSPE1, HUWE1, IARS2, IMMT, IPO5, KPNB1, LGALS1, LONP1, LRRC47, LRRC59, MAP4, MDH2, MECP2, METAP2, MSN, MYH4, MYH9, MYO18A, NOP58, PA2G4, PABPC4, PARK7, PCBP1, PCBP2, PDIA3, PEBP1, PFN1, PPIA, PRDX1, PRKCSH, PRKDC, PRMT1, PSMA1, PSMA6, PSMC1, PSMD4, PTBP1, RACK1, RARS1, RBMX, RPL10, RPL10A, RPL11, RPL12, RPL13, RPL14, RPL15, RPL17, RPL18, RPL21, RPL22, RPL23, RPL23A, RPL24, RPL27A, RPL29, RPL3, RPL30, RPL31, RPL32, RPL3L, RPL4, RPL6, RPL7, RPL7A, RPL8, RPL9, RPLP0, RPN1, RPS11, RPS12, RPS14, RPS15A, RPS16, RPS18, RPS2, RPS20, RPS21, RPS25, RPS27A, RPS27L, RPS3, RPS3A, RPS4X, RPS5, RPS7, RPS8, RPS9, RPSA, RTN4, RTRAF, S100A4, SERPINH1, SLC25A11, SLC25A5, SPTBN1, STIP1, SUCLG1, TCP1, TFAM, TFRC, TNS1, TPR, TRA2B, TRAP1, TRIM28, TUBB4B, TUFM, U2AF2, UBA1, UBE2N, VCP, VIM, XIRP1, XRCC5, XRCC6, YBX3, YWHAE, YWHAG
Column: 41598_2025_87995_MOESM6_ESM.xlsx-ST-6C-Molecular_Function_-_RNA_binding

Paper: PMC11770181 (part 1 of 2)
